Paper: PMC4225484
Source: Rummagene, which extracts columns of genes from supplementary tables. Genes are given as human symbols even where the study used another organism, and not in the table's order.

Column: 13238_2014_93_MOESM1_ESM.xlsx-139_chip-Table_S3_Downregulated_transcripts_in_miR-139-5p-transfected_LoVo_cells
Caption: Supplementary material 1 (XLSX 48 kb)
Genes (1227): AADAC ABCA7 ABCB8 ABCC2 ABLIM2 ABRAXAS1 ACACA ACADSB ACBD7 ACKR1 ACOT11 ACOX1 ACSF3 ACTBL2 ACTL6B ADA ADAM10 ADAMTS10 ADAMTS13 ADD3 ADGRA2 ADGRA3 ADGRF3 ADGRG1 ADGRL1 ADIRF ADNP2 ADORA2B ADPRH ADSS1 AFMID AGAP2 AGPAT4 AGPAT5 AGPS AHNAK AIF1L AK2 AK3 AKAP1 AKAP12 ALDH1A3 ALDH4A1 ALDH7A1 ALG1 ALPK1 AMFR AMN1 ANKMY1 ANKRD10 ANKRD23 ANKRD40 ANKRD6 ANO8 ANO9 ANXA3 ANXA9 AP1G1 AP1M2 AP1S3 AP3S1 APEH APLP1 ARC ARF1 ARF5 ARGLU1 ARHGAP18 ARHGAP4 ARHGEF10L ARHGEF15 ARHGEF16 ARHGEF19 ARHGEF5 ARHGEF9 ARRB2 ARRDC4 ARSA ARSD ARSF ARSG ARTN ASB18 ASIC1 ASPNAT ASRGL1 ATF7IP2 ATG12 ATP11A ATP2A1 ATP5F1D ATP6V0E2 ATP8B1 B3GNT3 B4GALNT1 BACE2 BAHCC1 BAIAP3 BBC3 BBS10 BCL7A BCL9L BDH1 BIK BIN1 BLM BLTP3B BMERB1 BMP4 BMP7 BMPR1A BNIP2 BOD1L2 BOLA1 BRCA1 BRIP1 BSCL2 BSN BTBD2 BTG2 C14orf132 C19orf67 C1orf116 C1orf226 C20orf141 C5orf58 C6orf62 CA11 CA2 CALHM2 CAMK2D CANT1 CAPN1 CAPS2 CARMIL2 CASK CASP10 CASP2 CATSPER3 CATSPERQ CAV2 CBX1 CCDC117 CCDC136 CCDC146 CCDC191 CCDC74B CCDC88B CCK CCNA2 CCNB3 CCNE1 CCNL2 CCT6B CD70 CD79A CDA CDC42SE1 CDC6 CDCA7 CDCP1 CDH1 CDH15 CDH3 CDK2 CDK20 CDK2AP2 CDKAL1 CDKN1A CDKN2A CDPF1 CDS1 CDT1 CEBPA CELA3A CELSR2 CENPH CENPV CFAP20DC CFAP43 CFAP70 CFAP96 CGN CHAF1B CHPF CHRD CHST15 CHTF18 CIB2 CIBAR1 CIMIP2B CIMIP2C CIRBP CISD3 CITED4 CKAP2 CKB CKMT1A CLCN5 CLDN3 CLDN7 CLEC11A CLMB CLMN CLN8 CMTM8 CNGB1 CNKSR1 CNN2 CNN3 CNOT7 COBL COL10A1 COL11A2 COL12A1 COL1A1 COL27A1 COL4A4 COL9A3 COPG1 COQ10B COX11 COX6B2 CPA4 CPNE7 CPOX CPS1 CPSF1 CRABP2 CREB3L2 CREB3L4 CRIP1 CRLF1 CROCC CRYBG2 CRYL1 CRYM CSAD CSTA CTHRC1 CTNNB1 CTNNBIP1 CTNND1 CTSV CTXN1 CXCL16 CYB5B CYB5D1 CYB5R2 CYFIP2 CYP2R1 CYP2S1 CYS1 CYSRT1 D2HGDH DAG1 DAPK2 DAPP1 DBNDD1 DCBLD2 DCTPP1 DCXR DDB2 DDIT4L DDN DDR1 DDX11 DDX3X DEF6 DENND1A DFFB DGKQ DHCR7 DHDH DHRS3 DHX29 DIRAS1 DIXDC1 DLG3 DLX4 DMKN DMTN DMXL2 DNAAF11 DNAAF19 DNAAF3 DNAJA3 DNAJA4 DNAJC16 DNMT3B DPEP3 DPYSL3 DRC10 DSC2 DSCC1 DUOX2 DYNC2I2 DYNLT2B E2F2 ECHDC2 EEF2K EEF2KMT EFEMP2 EFNB1 EGFL7 EHMT2 EIF4B EIF4E EIF5A ELAC1 ELFN2 ELL3 ELMO3 ELOVL3 ELOVL7 EME1 EME2 EML1 EML2 ENDOD1 ENOSF1 ENOX1 ENPP4 ENTPD2 EPCAM EPOP EPS15 ERBB3 ERG28 ERMP1 ESCO2 ESPN ESRP2 ETNK2 ETV2 ETV5 EVA1C EXD2 EXOC6B EZR F11R F12 FA2H FAAH2 FABP5 FAHD1 FAM117A FAM149A FAM153A FAM204A FAM53B FANCA FANCD2 FANCF FANK1 FAR1 FARSB FAS FASN FAT1 FBLN1 FBXL15 FBXO16 FBXO2 FBXO42 FBXO6 FCGBP FDXR FEM1A FGD6 FGF9 FGFR2 FGFR3 FHL1 FHL2 FIGNL1 FKBP1B FLYWCH1 FOLR1 FOXF1 FOXL1 FRAS1 FSD1 FUBP1 FUCA1 FUT7 FXYD1 FXYD3 GAA GABRG2 GAL GALNT18 GALNT5 GALNT6 GAS6 GBP6 GCAT GDPGP1 GGACT GGT1 GINS2 GIT2 GJB2 GJB3 GJC1 GLB1L2 GLDC GLDN GLG1 GLI1 GLRX5 GLT8D2 GLUL GMPPA GNAZ GNG4 GNG7 GON4L GPC1 GPC4 GPR160 GPRC5A GRB14 GRB7 GRHL1 GRID2IP GRIN2C GRIN2D GRK3 GRM4 GSDMB GSN GSR GSTO2 GSTP1 GTF2E2 GTPBP6 GUCA1B GULP1 H2AZ2 HACD2 HAS3 HAUS5 HBE1 HBG1 HBS1L HDAC6 HDDC3 HDGF HEATR6 HEXIM2 HEYL HID1 HIF1AN HIF3A HKDC1 HLA-C HLA-DMA HLA-DOA HLA-DQB1 HLA-DRB5 HLA-F HMGB3 HMGCR HMMR HNRNPF HNRNPL HOMEZ HOOK1 HOOK2 HOXA4 HOXA9 HOXB4 HOXB6 HOXB8 HOXB9 HOXC4 HOXC6 HOXC9 HPS1 HPS6 HR HS3ST1 HSD11B2 HSH2D HSP90AB1 HSPA12A HSPA5 HSPG2 HTATIP2 HTR1D HUWE1 HYAL1 HYAL4 HYOU1 ID2 IDH2 IER5L IFT140 IFT38 IFTAP IGF2 IGFBP2 IL17RB IL18 IL18RAP IL20RB IL38 INAVA INSL3 IQCE IQCK IQCN IRF2BPL IRF5 ISLR ISYNA1 ITGA7 ITGB4 ITPKA ITPRID2 JADE1 JAG2 JAK3 JCAD JMJD7 JUP KALRN KANK1 KANK3 KAT8 KBTBD11 KCNE5 KCNG3 KCNH3 KCNK1 KCNK13 KCNMB4 KCNQ2 KCNRG KDELR3 KDM5D KIF21A KIRREL2 KITLG KLC3 KLF8 KLHDC4 KLHDC7B KLHL35 KLK10 KLK5 KLLN KMT2E KREMEN2 KRT15 KRT19 KRT32 KRT6A KRT8 KRTAP19-7 KRTAP19-8 KRTAP3-1 KRTAP3-3 L3MBTL3 LAMA3 LAMC3 LAMP3 LANCL3 LAPTM4B LARGE2 LARP1B LAT LCLAT1 LDAH LDHD LGALS3BP LGALS7 LHPP LHX6 LIAS LIAT1 LIG1 LIPE LIPM LLGL2 LMBR1 LMNB2 LMO2 LMTK3 LMX1B LOXL4 LRBA LRFN1 LRP4 LRP8 LRPPRC LRRC1 LRRC20 LRRC28 LRRC37A2 LRRC37A3 LRRC56 LRTOMT LSR LTK LY6D LY9 LYG1 LYRM9 LYSMD1 M1AP MACROH2A2 MAD2L1 MAGEB2 MAGED1 MAL2 MALL MALT1 MAN1C1 MANBA MAOB MAP2 MAP4K2 MAP7 MAPT MAST1 MAT1A MCMBP MDFI MDGA1 MDK MESP1 METRN MEX3A MGAT4A MIB2 MID1 MID1IP1 MIIP MIX23 MKS1 MLXIPL MMP15 MMS22L MNS1 MNX1 MOSPD1 MOV10 MPIG6B MPP7 MPPE1 MPZL2 MROH6 MRPL38 MRPL4 MRPL58 MRTFB MSH5 MST1 MST1R MSTO1 MTAP MTARC1 MTIF3 MTREX MTUS1 MUC1 MVB12B MVD MXD3 MYB MYCL MYO18A MYO1D MYO1E MYO5B MYO5C MYRF MYT1 NAGPA NALF2 NAP1L4 NAPSA NBEAL2 NBL1 NDRG2 NDRG4 NDUFB10 NDUFB9 NEBL NEIL1 NEIL2 NETO2 NF2 NFATC1 NHERF1 NHLH2 NHSL3 NIPSNAP1 NIPSNAP2 NIT1 NKAIN1 NKD2 NLGN2 NLRX1 NMB NMRK1 NMU NOL6 NOP53 NOS3 NOTCH3 NPDC1 NPEPPS NPHP1 NPM2 NPNT NR1H3 NRARP NRN1L NSF NSMCE2 NT5DC1 NT5M NTRK3 NTSR1 NUDT8 NUP62 NUP62CL NXN OCLN ODAD2 OLFM2 OLFML2A OR10G2 OR4A15 OR51B5 OR5L2 ORC1 OSBPL3 OSBPL7 P4HB P4HTM PABIR2 PAGR1 PAK6 PALD1 PALM PALM3 PAOX PAQR4 PAQR6 PATJ PAX4 PBX1 PBXIP1 PCBD1 PCCA PCCB PCDH1 PCSK4 PDE2A PDE4A PDE4B PDGFB PDGFRL PDIA5 PDK2 PDLIM3 PDP1 PEBP1 PEBP4 PELP1 PEX11B PFAS PFN2 PGAP2 PHLDA3 PHLDB2 PIDD1 PIERCE1 PIGZ PIK3C2B PIM2 PITPNC1 PITX2 PKN3 PLA2G12A PLA2G4C PLA2G4F PLAAT5 PLCD1 PLCD3 PLCG2 PLCXD1 PLD2 PLEKHA6 PLEKHB1 PLEKHG1 PLEKHG5 PLEKHH3 PLOD1 PLPP2 PLTP PLXNB1 PMFBP1 PNISR PNLIPRP2 PNPO POGLUT2 POLH POLR2J2 POPDC1 POTEF PPARGC1B PPIL6 PPL PPM1D PPOX PPP1R14C PPP3CB PRDM12 PREPL PREX1 PRF1 PRKACB PRKCH PRODH PRPF39 PRPF40B PRPH PRPS2 PRR5 PRR5-ARHGAP8 PRSS12 PRSS16 PRSS2 PRSS22 PRSS53 PRXL2B PSMD1 PSORS1C1 PSTPIP2 PTGFRN PTH2 PTK7 PTP4A1 PTPA PTPN6 PTPRF PTPRH PTPRN2 PTPRS PTPRU PXYLP1 RAB11FIP4 RAB12 RAB15 RAB17 RAB26 RAB38 RAB3A RAB40B RABL3 RABL6 RAC3 RAD50 RAD54B RAD54L RALGPS1 RAMP1 RAP1GAP2 RAP2A RASAL1 RASGEF1A RASL11A RASSF2 RBBP4 RBFA RBL2 RBM18 RBPMS2 RCC1 RCC2 RCOR2 RDH12 RECQL4 REEP6 RETREG1 RFLNB RGL3 RGS14 RHBDF2 RHBG RHOD RHOF RHOV RIMKLA RIMS4 RINL RNASE1 RNASE13 RNF126 RNF139 RNF141 RNF208 RNFT2 RPL13 RPL22 RPL22L1 RPN1 RPS29 RPS6KB1 RREB1 RRM2 RRN3 RSAD1 RSPH1 RSPH3 RTBDN RTKN RTKN2 RTN3 RTTN S100A14 S100A4 SAC3D1 SACK1F SACK1H SAMD12 SAMD13 SAPCD1 SAPCD2 SARS2 SAXO6 SBK1 SCAI SCARA3 SCARB1 SCD SCG2 SCPEP1 SCRIB SDF2L1 SDR42E1 SEC31B SELENOP SEMA3B SEMA4G SEMA6C SEPTIN9 SERBP1 SERINC2 SERPINB9 SET SFN SFR1 SGIP1 SGPL1 SH3PXD2B SH3YL1 SHANK2 SHBG SHMT1 SHROOM3 SIGIRR SIPA1 SIRAL2 SIRPA SKA1 SKA2 SLC12A7 SLC16A5 SLC16A9 SLC17A5 SLC19A1 SLC1A1 SLC24A1 SLC25A28 SLC25A39 SLC27A1 SLC27A3 SLC27A5 SLC30A3 SLC34A3 SLC35B1 SLC37A4 SLC38A10 SLC38A3 SLC38A5 SLC39A11 SLC44A2 SLC44A3 SLC46A1 SLC67A1 SLC68A1 SLC6A8 SLC8A2 SLCO4A1 SLTM SMARCA1 SMARCD2 SMARCD3 SMIM3 SMO SMPD3 SMPDL3B SNCA SNCB SNN SNRNP40 SNX10 SNX27 SOCS6 SORD SOX8 SOX9 SP1 SP6 SPACA9 SPATA7 SPATC1 SPATS2 SPC25 SPEG SPG7 SPRR1B SPRR2A SPRR2D SPRR2E SPRR2F SPRY3 SPTB SPTBN2 SQLE SRD5A3 SREBF1 SSR1 SSR3 ST14 ST6GAL1 STARD7 STC2 STK39 STMN3 STN1 STOX1 STRADA STX10 SUFU SUGCT SULT1A2 SULT4A1 SUMO2 SUN3 SUOX SURF1 SVIP SYN2 SYNE4 SYNGR1 SYNGR2 SYT1 SYT3 SYT7 SYTL1 SZRD1 TAF12 TATDN1 TBC1D30 TBC1D8B TBCCD1 TBL1XR1 TBXA2R TCF25 TDRD1 TDRD6 TENT5B TESC TET1 TFCP2L1 TGM6 THEM4 THRA THRAP3 TIA1 TIMM21 TJP3 TK1 TKFC TLE2 TLX3 TM7SF2 TMC4 TMC8 TMED10 TMED7-TICAM2 TMEM117 TMEM141 TMEM143 TMEM14A TMEM201 TMEM209 TMEM25 TMEM37 TMEM40 TMEM52 TMEM59L TMEM61 TMEM63C TMEM74B TMEM86B TMEM97 TMEM98 TMF1 TMTC3 TMTC4 TNFRSF10C TNFRSF18 TNFRSF25 TNFRSF6B TNFSF9 TNIK TNNI3 TNRC6C TOB1 TOMM22 TONSL TOP1 TP53I11 TP53INP1 TPD52 TPD52L1 TPM2 TRAP1 TRAPPC6A TRAPPC9 TRIB1 TRIM2 TRIM45 TRIM46 TRIM54 TRIM58 TRIM59 TRIM65 TRIM66 TRMT10A TRNP1 TRPM4 TRUB1 TSEN54 TSLIG3C TSPAN1 TSPAN14 TSPAN15 TSPAN33 TTC28 TTC39A TTC39C TTC9B TTLL1 TUBGCP3 TUBGCP5 TVP23A TYW2 TYW5 UBAC1 UBE2M UBE2W UGGT2 UHRF1 UNC5A UNC5B USP6NL VAPA VASH1 VCAN VEZF1 VPREB3 VPS13A VSIG10 VSIG10L VSIR VSNL1 VTI1A VWA1 VWA5B2 VWA8 WASHC5 WDR33 WDR43 WDR7 WDR97 WNK2 WNT10B WNT6 WWC1 XPC XPNPEP1 YBX2 YWHAE YWHAH ZBTB3 ZC3H6 ZC4H2 ZDBF2 ZDHHC11 ZDHHC11B ZDHHC6 ZFP36 ZGRF1 ZIC4 ZNF165 ZNF177 ZNF18 ZNF2 ZNF277 ZNF33B ZNF37A ZNF518B ZNF572 ZNF589 ZNF695 ZNF713 ZRANB3 ZSWIM7
